Paper: PMC5028809
Gene lists read by software from the paper's tables and supplementary files (Rummagene). Names were converted to human gene symbols, whatever the organism studied; row order is not kept.

Column: WJG-22-7951.nxml--miRNA_role
Caption: clinico-pathological features such as tumour stage, size, differentiation, metastasis and H. pylori status (Table **1**)  Deregulated miRNA in gastric cancer tumorOncomiRNAsmiR-17FBXO31mir-19aSOCS1PTENmiR-20aE2F1miR-21PDCD4RECKSERPINI1miR-25TOB1miR-27aZBTB10HOXA10CCND1miR-106aFASRUNX3miR-106bE2F5miR-200bZEB2SUZ12DNMT3ADNMT3BSP1WNT-1miR-215RUNX1miR-222tsmiRNAslet-7aCDKN1SPHK2FN1miR-143Haematogenous metastasisLymph node metastasisTumor stagemiR-148aMMP7p27DNMT1SMAD4miR-200cmiR-204BCL-2EZRmiR-218ROBO1miR-433KRASControversialmiR-9ETS1CDX2GRB2NF-kappaB1RAB34miR-107DICER1CDK6miR-146aIRAK1L1CAMCARD1OCOPS8NASF2WASF2miR-155CDC73CYCLIN D1miR-181bBCL2miR-223STMN1FBXW7HMGA2
Genes (44): SERPINI1, SOCS1, CDX2, GRB2, CDKN1A, DNMT1, ETS1, SUZ12, RUNX3, ROBO1, CDC73, FBXO31, HMGA2, DNMT3B, CCND1, DNMT3A, WASF2, SPHK2, CDK6, ZEB2, STMN1, RUNX1, RECK, BCL2, PDCD4, FAS, FBXW7, PTEN, HOXA10, FN1, TOB1, MMP7, IRAK1, COPS8, SMAD4, EZR, DICER1, ZBTB10, L1CAM, SP1, KRAS, E2F5, RAB34, E2F1
